Paper: PMC7612475 (part 2 of 2)
Gene lists read by software from the paper's tables and supplementary files (Rummagene). Names were converted to human gene symbols, whatever the organism studied; row order is not kept.

Column: can-21-1843_supplementary_table_1_suppst1.xlsx-SE-symbol
Caption: Click here for additional data file
Genes (2026): HNRNPLL WIPF2 AP3D1 UIMC1 SPOPL LMNB1 CHD2 ZNF266 ARHGAP17 METTL3 CDK10 UEVLD FSD1L GLA VEZT GAPVD1 PRMT3 GKAP1 FXR1 HEXA PTPRC YAF2 LRCH3 SHLD2 DYNC1H1 CDK11B POC1B SRPK1 SLC35D2 WDR41 PRMT7 TAMM41 ATP6V1D GRB10 CLK2 PSEN1 HMBOX1 SAAL1 DENND1B BAZ2B MDC1 ZYG11A CHD9 SRSF6 SLC35B2 NEDD1 NISCH EIF4A1 LSM2 WRAP73 INO80 NTRK1 RUBCN EIF4G3 NUP42 DDX39A SPATA22 CLASP1 PPIE SUMF2 SNCA KIF15 FLACC1 ZMYND8 RNF34 RMC1 BICDL1 RNFT1 GSTK1 KIF5B NOB1 SMN1 CKLF GCNT2 L3MBTL2 TEAD4 GOLM1 FAM120A CYB5R2 ENOX2 NEK1 SEPTIN7 DCTN1 DEF8 TMEM263 MICAL3 NOL10 MYO18A RAP1A ACBD4 YEATS4 TRNAU1AP RANBP17 HMGN1 TLE2 NR1H2 NEDD4L TXNL4A PPIP5K2 GCDH FNBP1 UBE2L3 MACF1 LRRC28 ZNF512 POU2F1 CS ZNF212 ZNF160 SLAIN2 CDC25C MPDU1 RABL3 ZNF711 KRI1 CCNB1IP1 HDAC10 ACAP2 RPL30 CCM2 INPP5K ACSS2 FKTN AASDHPPT SPATS2 ACIN1 EIF4G2 STAU1 KLHDC2 TXNDC16 TRPV2 ADNP PARG ZNG1E RDH11 LIPH NANS ZNF678 MAZ ARL16 BBOF1 CEP63 NDUFAF5 KMT2E SLC37A4 ASAH2 EIF3H SAFB2 MTG2 ASPH UBE2D4 VDAC3 ADGRG6 NMT2 TTC8 APLP2 COPB2 PCK2 PHF10 SRRT GIPC1 GTPBP8 CAMK2G NUMA1 PRDX2 MTRF1 NDUFA3 ZFX VPS53 DIAPH3 PBXIP1 NQO2 SETD7 RABL2B ANKMY2 HEMK2 HNRNPDL GSDMB NAA15 RBM5 ADGRL1 C11orf65 STRN GALC RPF2 TBC1D5 TLK1 HNRNPH3 PWP2 GDA APBB2 LAMA5 ANXA6 RNF14 NOTCH2 SULT1A1 MTRR GNE PKP4 ARNT USP25 CTNNA1 SNX17 USE1 KLC1 PHF20L1 SPG7 FOXJ3 PSMD6 MYLK ZNF765 GPHRB AMDHD2 CUL2 WASF1 CPT1B SCYL3 MOSPD3 NUP160 MED16 HDAC7 NPL CBLL1 POLDIP3 DDX52 DENND5A ARHGAP6 TSPAN3 MAEA RBM34 NADSYN1 LARP1 BCL2L12 NUDT13 ZMYM2 CRYZ NDFIP2 GOPC CTC1 CCDC57 METTL26 DAPP1 EZH2 BMAL1 MBD5 TNNT1 MACROH2A1 NDUFAF6 SLC30A6 NSMF NKTR SH3BP5L UBE2G1 D2HGDH MXI1 R3HCC1L CEP104 TNK2 DCAF11 BCL2L11 BKGD CSDE1 FAM13B ACP1 FAM156A RESF1 MAP3K3 POLR3D SLC20A1 RDX IFI27L1 LAS1L RBBP8 XRRA1 IL10RB SLMAP NPHP3 EFCAB13 PUM1 ASPM AFTPH USP8 TMEM258 AAAS UBXN4 ENOSF1 SLU7 EPB41L3 SLC35F5 NCOA7 MAP4 USP24 TDP1 ANLN MEIOB TCTN1 TRAPPC12 ZMYM3 PPT2 E2F6 VDAC2 COMMD4 TRIM11 STRN3 SERPINF1 ANKLE2 PARPBP BRAF DEPDC1 RBM3 SNX19 NSD2 PHACTR4 CLK4 VRK3 ARMC6 ANKRD50 UCHL5 SAT2 BSDC1 VPS26C TIMM23B SUOX GABRE MCRIP2 CALU EXOG MFSD12 LETMD1 HAUS1 DHRS7B HAUS7 PPP6R3 GDI2 HIVEP1 URI1 MSH5 EIF4B SAXO6 TRIM33 MXD1 STIM2 GALM TRAPPC2L PARK7 DDX49 PPP2R1B BIRC6 PTP4A2 USP10 MTRF1L N4BP2L2 PDLIM7 SMPD1 SDR39U1 UPF3A TRIM35 UPF3B HNRNPUL1 SANBR MRPL48 PACRGL SLC41A3 CEP83 ZDHHC20 ANKRD44 SRPK2 POLK CYB5R1 ZDHHC17 ARHGAP11B SUPT16H TPTE SMC6 PIH1D1 SLC7A11 MAN2C1 LYRM1 TVP23C-CDRT4 NARF MTNAP1 DPH5 FBXO16 PHYKPL TARS3 SMPD4 SNX5 FUBP1 ACOT8 FAM184A GFM1 TRIP11 LIG1 PIGN PHB1 TESC RNF146 TMEM260 SPAG9 POP5 ADSL MMS19 WASHC2C MIPOL1 NAV2 ZEB2 ITPA GK CTSB BPTF SUGP2 CDC25B MRPL42 SON SMN2 DONSON RPS24 ZNF384 SLC25A40 STXBP2 TMEM116 PIGP STX16 CNOT2 DHX30 LZTFL1 GULP1 HNRNPAB STX2 BLOC1S6 MAST4 DLST SH3BP5 NOAZFP MKNK2 RAD54L ISYNA1 ANKRD10 TKT MINDY3 HFM1 KATNBL1 PKD1 HNRNPM KIAA0513 ZNF451 SENP6 FRS2 RPAIN HAUS2 ARV1 NCOA1 CSNK2A1 SLC40A1 CLHC1 MIF4GD PDCD6IP BCAP29 IMP4 ACAD10 CCHCR1 ATP6V1E1 CHCHD7 ZNF714 BTN2A1 KLRK1 DLG1 IRF1 HDGF TCF25 RSRP1 MVK UPRT EXOC1 RGPD8 PHF8 PHOSPHO2 NUBPL SLC25A16 DDX46 WDR45 DSN1 AHCTF1 ATP5MF PSME4 ARHGAP28 CCDC117 CEP131 ZSWIM7 MDM4 LEF1 TUBGCP4 RDM1 LRRCC1 ALDOA CD46 ANXA11 RPLP0 GPR108 RELL2 USP33 OPA1 SCAMP1 ITCH ZNF772 FN1 MEF2A ZFPL1 PHF21A AATF OBSCN NUP62CL RFFL RASSF5 SLC35A2 CDCA7 DDX5 NSFL1C BAG1 PIK3CB PRKAG1 FGFR1 CCDC66 UBR7 KTN1 NMRAL1 RPS19BP1 BRCA1 CYRIB MYEF2 GGT1 NINL NFIC INTS11 CBS NONO DARS1 EIF2B3 ARMC10 FCHSD2 INTS7 MPHOSPH8 MYO19 AP1G1 MYB ARF3 RUNDC1 CARMIL2 ZNF638 KRIT1 APEH OXNAD1 GATC DTNA LRR1 BBS9 SRSF2 LARP4 EIF6 ANKRD27 SURF1 MTERF4 MAPK9 ABL2 DCTN2 MRRF PCBP2 NME6 CEMIP2 EIF3M HNRNPC KATNIP AMBRA1 IFT46 TP53BP1 MRPL9 ICE2 CEP290 FBXL5 LTA4H FANCC GLMP MUTYH SLC20A2 ODF2L GPATCH8 TECR P2RX4 MRPL58 PRDM2 DNAJC8 ZNF695 SH2D3A PCYT2 RICTOR REV1 MINK1 SLC6A6 B4GALT4 PPP2R2D SIDT2 DOK3 SRSF7 NUP35 PARP6 NFATC2 U2AF1 AKR1C2 TRIP12 G3BP2 SLC39A9 PTBP1 CCNDBP1 ARL6IP6 ASCC1 METTL15 NUP153 ARHGEF12 USP37 GOLM2 ABCA7 NUMB MYH10 PODXL HSP90B1 TOR1AIP1 PMS1 FDFT1 DHFR SLC35A1 NFATC3 UQCC1 IRF3 GLYR1 CHORDC1 BAIAP2 EXO1 FAM76B PPIL3 CKAP5 AURKB ARID2 ADA PPP4R1 DAG1 TLK2 MSL1 ARHGEF39 CCAR1 SAT1 XPNPEP3 SIK3 ATP6AP2 NDUFS1 ADD3 MORF4L2 GOLIM4 PHF12 CNNM2 RFC2 RHOA VEGFA SREBF1 SPIRE1 UTP15 VPS41 PPP2R2A HPCAL1 DNPEP FOXM1 CDC14B SLC25A32 WDR31 APRT MPV17 ANKRD17 UGCG APAF1 CIRBP ERLEC1 ACTR1A CENPA REV3L RBFOX2 XPO4 SLC37A3 KDM5C B4GALNT1 CCDC90B DCK MCM3 CEP78 ZNF138 NFAT5 ATRX PHTF1 RAB5IF CD59 NFE2L1 UGP2 MR1 CCDC47 RPL8 RSRC2 AIFM1 SLX1B AASDH NQO1 SNX14 PRP4K INIP NPRL3 TCF12 DDB2 GUK1 SSR2 TBCA PTGR1 RPL5 SAE1 UTP14A SLC38A9 TYW3 BACH2 BCL9L MDM2 HMGXB4 TPRKB ZNF239 FANCA RIF1 BPNT2 ISY1 PPP1R12A PDCD7 TARS2 GPS1 MYCBP2 SRP14 SLC11A2 TMEM161B CSNK1A1 CIAO2A EFTUD2 NAPRT ZNF346 LRSAM1 ATG4A SORBS1 GCFC2 CALCOCO1 ACE GNPTAB ALDH2 CTSH TCF7L2 NBPF15 CLTA EIF3J TUBD1 EIF4H TSEN15 PFDN5 PTK2 COX10 SLC66A1 CORO1C KLHL2 BLVRB OSGEPL1 ING3 NRDC INCENP WNT5B ALG5 SUN1 SRSF11 TMEM126B HIKESHI ZNF852 RAB5B KANSL3 KIFAP3 DIS3L2 RAD51AP1 PEAK1 NUBP2 WDR20 EFCAB14 TSC1 CUX1 MRS2 APTX DPH7 ELP2 UBXN7 PPP1R21 MTMR14 GTF2H3 PRPF39 BRD8 RBMS2 TMEM248 LSR CANT1 MBNL1 TAOK3 SNRPB SLC3A2 FLOT1 PSMC3 DEPDC4 NDUFA5 KIAA1958 RDH13 FAM193A USP15 ELMOD3 FGGY ETHE1 LTO1 SERAC1 SF3B2 ASTE1 RACK1 CNOT8 NCR1 SCRIB TTLL11 NEURL4 EHBP1 USO1 RALY HUWE1 DDX23 DLG4 EEF2KMT THAP6 TMEM38B PTER RALB VIRMA CCNC MTHFSD RALGDS TMEM273 TBXAS1 EVI5 TSPAN18 CASP8 ST6GAL1 RAP1B CCDC25 FYTTD1 ZNF608 POTEF TRDMT1 EML4 CENPN STX18 NOL8 PIP4K2C BCAT2 HRAS ENTR1 USP28 HJURP MGRN1 EMC8 COPS7B DERA ATAD3A RNF185 RMP64 CPSF6 UAP1 COPE MAP3K4 SERHL2 MALT1 NBPF9 RBM23 PIEZO1 ADAM15 WDR26 PDE8A PSAP ERMARD GAK GABARAPL1 HMBS PLCL1 NEDD8-MDP1 SETD5 NOP58 SS18 ITGB3BP EIF3L HELLS VPS50 DDX19A FMNL3 FGF13 GPBP1 ZNF821 VASP RNF217 MEIS2 PQBP1 BNIP1 RBMX CRBN SLC12A6 ZNF10 TMEM120B TXNL1 NBEAL1 AKR1A1 PARD3 THOC2 MICAL2 MSL3 GNB1 ZNF232 DNAH14 LOC102724594 PDE4DIP NR2C2 LRRFIP2 TSN RBM39 OTUD6B SH3GLB1 CYBC1 RHCE TARDBP NEK4 FYN ADGRE5 PLD1 P3H1 CDK8 HLCS PDCD4 SPOP ZNF133 ZFAND2B RAB27A IP6K2 LARP1B CASP2 MTFR1L RCC1 CCDC61 ATP11C TCERG1 BTRC SMG7 CMC2 RELA TRIM37 TAF15 NEMF DYNC1LI2 SEC22C NMU RB1CC1 MTO1 ARHGEF1 ISOC2 GABRA2 CPSF7 NSMCE2 CDC42SE1 BBX PBX1 NBAS AHI1 LDAH GUSB GSTZ1 TMEM150A MIB2 PDCD6 KYAT3 OGFOD2 IMPDH2 WDR27 TCEA1 FAM86B1 STXBP5 EXOSC9 TASOR EPC1 GTF3C5 ZGRF1 RABGGTB ADRM1 TTC28 ATF7IP2 SMARCE1 BMP2K SLC50A1 COX18 MNAT1 CDKL3 ZNF286A ETF1 TNFRSF1B PLEKHM2 BMP1 MECR UBR4 DCAF6 ARRB1 PRKCQ LONRF3 IFT20 ATG13 MRPS35 FNIP1 TRMT11 EIF4E MPHOSPH9 WAC NDUFAF7 SLC29A1 ZNF250 MIA2 ZNF322 SLC38A10 MID1IP1 TMEM147 PKN2 ATAD2B SERGEF NAV1 STIM1 SAP30BP MFSD8 R3HDM1 KATNA1 PRPF3 CEP350 DDX27 TOM1L1 NAE1 GLUL NUP155 HPS5 ABCD4 SAP130 NUDT2 CDC27 THUMPD2 GIGYF2 TXNRD1 DIAPH1 FAM234A KPNA1 MISO1 VPS26A DNAJC10 FIP1L1 LATS1 PPIH ZBTB40 KANSL2 LMAN2L NUSAP1 RNF121 ZNF611 TOGARAM1 TEX264 NUBP1 SEC31A TBC1D15 RNF38 FGD4 ARHGAP12 ASAH1 DCUN1D4 PACSIN3 PPFIBP1 PARL SEC11A GALK2 AKIRIN1 AURKA UMAD1 BRD9 ARK2N ARPP19 UBQLN1 TPP2 AGTRAP KIAA0753 STAT1 COX7B MTA1 TNIK BROX PRORP PMM2 FMR1 KMT5B TFAM GABPB2 PRKRA MIEF1 RBM25 AKAP8 CERT1 CEP162 NCAPG2 NT5C3A TBCE MMS22L IP6K1 SUGCT BTF3 BARD1 PLEKHA4 POLE2 SNRNP25 CERS5 CD84 LRBA ZMIZ2 SEC11C BCAS3 TCAIM KAT6A SFI1 VPS4B TSPAN32 TERF1 EIF2A TSC22D2 ANK1 SH2B1 RBM15 NVL SYNRG RAD50 DPP9 REXO2 NFYC TBC1D23 ZNF778 AP3M2 SKIC2 KIF9 TIMM50 P4HB BUD23 THOC1 KPNB1 HELQ STK26 TJP2 KDM5B SMARCA1 SLC43A1 FBXO21 RFT1 TMEM117 RANBP3 CAPN7 ABI1 RPL13A ZC3H15 NBEAL2 RLIM ST3GAL3 BBS4 SMARCAD1 DYNC1I2 DPY19L3 TBC1D9B UBE2V2 SNRNP70 TRAF3 RAD18 SREK1 SPATS2L PICALM METTL22 METTL6 SRSF3 UBE3A RXYLT1 SEH1L PTK7 COPS5 MUC15 SLC25A26 CRTC2 FBXW11 ASCC3 YME1L1 ZBTB37 DIPK1A TRMT1 BCLAF1 HARS1 SIPA1L1 INTS9 FBXO38 AMPD2 PLA2G6 STAT6 PDPR BMAL2 CALCOCO2 EXOC7 CLEC16A MAGEA2 CCDC125 BTG3 SLC67A2 NAT9 MID1 YLPM1 ASCC2 ITPR2 SOX5 CHPT1 EI24 PAN3 TSPAN4 TMEM62 SCAI AKT2 PTCD3 TMEM50B TFIP11 PLEKHB2 TUFM AACS SMAD5 PPOX RASSF3 PAXX FNTA MBIP PCMT1 HNRNPL RUNX1 ZNG1B HERC4 IARS1 PNISR CTNND1 WDR45B ACSL3 RSRC1 MAP4K3 ZNF521 VAV1 RAD1 CDK2 MUC1 POLR1H ODF2 UBE4B PSMA6 RAB11FIP1 ZDHHC7 HSF4 RBBP6 FMNL1 PTPN7 USP16 GOLGA4 ZC3H8 RUFY2 GADD45A CEP95 MVD FBXO22 NFS1 IQCK C6orf52 MMAB SREBF2 SETD2 CCNL2 ARL1 PBRM1 SUSD1 EZH1 NFYB EEA1 DTYMK FHAD1 POLL TPM1 FRMD8 RGS5 MKS1 CCSER2 NSDHL TOP2B PHF1 BBIP1 CHD3 HPS4 P2RX6 CENPK USP39 RIPOR1 NEIL2 RGS6 TBC1D22A MBD1 AP3S2 THOC5 ERCC8 PIGG TMEM237 TFDP2 PSMB3 ZNF655 EED PLD3 EBPL DZIP3 NDUFS4 CPNE7 TSLIG3A ADD1 INTS3 TMEM98 FAM227B SGF29 HNRNPD IGSF3 VPS8 PHPT1 CALM2 PAK4 MON2 MADD SLC25A17 MAP4K4 TREX2 TOR3A SDCCAG8 AGBL5 STAG1 ACAA1 YY1AP1 HMMR RPS10 EEF1B2 SYNGR2 FAM222B ACSM3 SUGP1 SNAP23 MLH1 ZC3H14 ASAH2B ATF2 RIMKLB CLASRP KIF13A ARMC8 ARPC4 FAM13A TMEM267 NUP50 MAPK12 TMEM201 L3MBTL3 PROSER1 RBCK1 NUTF2 WASHC3 BET1 CHCHD6 USP7 ARGLU1 SOX6 SELENOF WDR59 DGUOK TFPI RTCA MYL6 TCF3 CYP20A1 SLC9B2 METAP1D SMARCB1 ZNF195 GMDS AAMDC FOXN3 CELF1 ZZZ3 TSFM CHP1 CHST10 SLC9D1 TP53BP2 FRYL TAF1C MAN2A2 NPEPPS ATL2 SDHC PPP1CA ZNG1A ERCC6 YPEL5 PPCDC HPS1 MRC2 YTHDF3 MAGOHB PHLPP2 JPT1 SAP30L UBE2J2 CDK11A PHGDH SSBP1 GIT2 UROD SMARCA4 OXR1 QTRT2 UHRF2 FYRD1 CDC45 BPNT1 NFYA EPB41L1 RAPGEF1 WDR19 POGLUT3 TK2 ZNF207 TRIM27 THRB MAX POTEE TIAL1 VARS2 NCAPD3 TARBP1 DNMT3A IKZF1 PCM1 CLTC TMEM67 PIKFYVE RWDD2B RASGRP1 DGKH RCSD1 RAD51D STAC3 MAPKAP1 BRD4 CDC42BPB APOL2 DEPDC5 DTX2 SEC31B ATXN2 AFMID CCP110 ZCCHC17 RPGR RPS2 SOS1 TSG101 SKP1 PMF1-BGLAP VPS13B SMURF2 UBE2F ARPC1B FAAP20 PEX5 ATAD3B SPDL1 ARSK FAM91A1 GOLGA2 GPHN VPS29 SLC25A19 GNPTG DNAJC21 SIRT5 DGCR6L MYLK3 CARM1 PPWD1 MRPL55 TIA1 PTK2B OS9 PDCD10 PUF60 C1orf52 DICER1 ESCO1 EPB41 ANXA2 UQCRC2 UGGT1 KIF3A CAST MXD3 RAB28 RUSF1 ELOVL1 SLC35D4 RAB6A LTBP1 ITGB1 DET1 IFT122 UBXN2B CNOT9 HDLBP IGF2BP2 POLR1C SMUG1 ELOVL5 ADCY9 DST ARIH2 DNAJB14 TMTC4 SFXN5 MYG1 ANKMY1 AP2B1 FAM3A RMDN1 FEZ2 ATP5PF USP53 POT1 ANGEL2 MIB1 CREBBP ACADVL CDC42BPA MAP1LC3B ATP6V1H DHX34 RAD17 MORF4L1 CD3D CLNS1A NICN1 KPNA4 IFT80 DENND4C STK25 ZYX BAG6 APOBEC3B EFNA1 IKZF3 CAPN10 ALS2 MAP3K7 ZZEF1 NABP1 APOO RALGPS2 TSLIG3C MPI EPRS1 SNX13 AFDN MTX2 KSR1 DPY19L4 HSD17B4 DENND1A ABHD14B NSL1 MTMR1 ATP5MK COCH APEX2 NUCB2 TPCN1 TBL1XR1 ST7L ECHDC1 RPN2 ELOC OTUD5 RFC1 TVP23C SCLY INTS4 ZNF561 ESD HYOU1 RABGEF1 IDE CHEK1 HIF1A SSX2IP ATG16L1 SIRT6 SLC12A4 ITGB1BP1 DPM1 SUPT20H HDHD2 VAPB CARS2 INTS13 NAP1L1 TTLL5 E2F4 NME7 SCLT1 IDS ORAI2 NEMP1 NT5C3B TMEM39B RASSF8 OFD1 AP4M1 ETV1 DEK RTN4 DHDDS PLOD3 OSBPL9 MOK RAD52 MYO6 DBF4B PAXIP1 MRPL22 BTBD3 HSDL2 NASP SEC24B PTPN2 POMT1 UGGT2 SLC25A36 SIRT3 PUS3 TIMM17B CSPP1 MBD2 ANKHD1 RPS6KC1 PLOD2 NPIPB3 CELF2 ZNF546 SP3 STRBP DNM1L ZNF496 DAP3 RPL22 LIN54 ZNF691 AKR7A2 MBNL2 DOCK11 MIER1 COLEC11 PDXDC1 NARS1 RABGAP1 SCMH1 EYA3 METAP2 SETD6 PSMA4 ASIC1 CARD8 AGO2 KIF23 MAVS ARHGEF7 PTGES2 R3HDM2 CPEB4 TCOF1 SELENON TMPO LRRFIP1 TMEM44 FNDC3A RBM26 RAB11FIP2 ANXA1 DMXL1 RHOT1 SARS2 C2CD5 TBL1X BTN2A2 HSF2 CEP192 TTC23 MRPL52 VRK2 TRMT10B POLG TERF2 CUTC JMJD7-PLA2G4B MARK2 NDUFAF1 FANCL ELMO2 CHFR SKIC8 MAP7D1 DCLRE1C WDPCP NFIX ARRB2 INTS8 MGAT4B SGO1 FKBP1A ST6GALNAC1 CEP152 NECAP2 FASTKD1 UBE3C CREM NRIP3 ZC3H18 POMP RNF40 GYPB TARS1 BCORL1 BCKDK ATG4B TTC3 NDRG2 EMSY SPIDR IFNGR1 AP4E1 MED15 PCMTD1 MPPE1 ICA1 PSMD2 PGM3 ZFYVE19 ATP9B PITPNB XPA WDR73 NPIPB5 STAU2 WNK1 LRP8 DPY30 RELCH N4BP2 IRF7 U2SURP AP1S3 TMEM214 SF1 GTF2E1 CERS4 KIAA1328 MIIP IKBKB PXMP2 MCCC2 BDP1 MITD1 TATDN1 IL10RA TRA2A MRNIP RAB4B NCBP3 RALGAPA1 HNRNPA2B1 GTPBP10 PRMT2 IRAK4 MAGI3 ATXN3 PPFIA1 POU6F1 PHF20 EWSR1 ECT2 DNALI1 LUC7L NOMO2 SH3D19 PTBP2 POLM OSBP2 PRKRIP1 MFN1 DBNL LDLR DNMT3B RAD54B RPS6KB1 TMEM183A GGCT BRD10 ANKRA2 CTCFL USP45 LRCH4 CARS1 IL15RA DDX11 PUM2 PPP1R12B SLK TP53INP1 CPAP PCGF3 MICU1 ZNF692 CC2D1A CEP20 SEMA7A KIFC3 UTP6 SEC16A TMED5 ZFYVE28 TOP6BL STYXL1 DISC1 DCP1A ST7 ATP8B1 USP54 TMCC1 PCCA DLG2 PGAP2 HECTD1 PIP4K2A ARPC2 CEP250 AIP SENP1 ESYT2 RHOH UBXN11 MFF TRAPPC10 NF1 CCNL1 PABIR2 ECI2 HACE1 TNRC6B MRPL23 ZEB1 LRPPRC ACYP1 JKAMP RHOC CAPRIN2 DLD LMNTD1 MELK ACOT9 EPB41L2 PDCD11 MAP2K4 PCSK6 IKZF2 GDAP1 ZFYVE9 ERC1 WARS1 CCDC91 ETFA IL2RG SRP9 KCTD20 NT5C2 CBFA2T2 SLC25A14 GGA3 ZNF839 XPNPEP1 NUP85 ARID1B CTDP1 CSNK1D RAP1GDS1 SPAG5 SF3B1 PRR3 DDX55 SGMS1 ANO10 PNPLA4 TRAFD1 TPD52L1 UBE2Q2 RPS15A EP400 ARHGAP9 MARK3 DECR1 ANKRD6 ATAT1 ERO1A TSLIG1 DCBLD1 CLYBL TM7SF2 BIRC5 IFT81 SLC66A3 ATG12 LHPP SLC16A4 NOSTRIN CLSPN WBP2 LCMT1 PTGER3 GTF2I SUCLA2 PTCD2 ANKRD13D EIF2AK2 TBC1D7 SLC38A6 RNF10 POU6F2 INSIG2 BABAM2 UMPS GFI1B CDK7 TM2D1 ELOVL6 SUGT1 SRRM1 C5orf22 ARL6 TANGO2 STK38L SKAP2 ESPL1 LCLAT1 SGK3 QTMAN ZSCAN31 RNF41 SGSH ZNG1F NAA25 AKAP8L ABHD18 RPE TXN MTMR2 STARD9 MVB12A ANKRD11 RPL36A YIPF1 HDAC8 PRDX5 CYP3A5 PRIMPOL QKI RAD51C PLEKHA3 NCOR1 LYPLA1 PNN ANXA3 HDAC9 NAA16 KLHL8 NR2C1 YARS1 TYW1B ELAPOR2 ADAM9 MANBA TTLL3 PPARGC1B TCP1 SLC2A11 CSNK1E TJAP1 STRN4 INVS IRAK1 DMTF1 PPIL2 AGPAT4 RPS9 PGLS YBEY DDR1 BTBD10

Column: can-21-1843_supplementary_table_2_suppst2.xlsx-A3SS-geneName; can-21-1843_supplementary_table_2_suppst2.xlsx-A3SS-symbol; can-21-1843_supplementary_table_2_suppst2.xlsx-A3SS-A3SS
Caption: Click here for additional data file
Genes (32): RNF111 RNF8 RPAIN APTX ERCC3 EIF4G1 THOC1 NSMCE2 DCLRE1C ZMYND8 PHF1 BAP1 FBXW5 COPS3 RPS9 DDX39B HMGN1 EXD2 RAD9A ENY2 HNRNPC POLD1 HLTF MITF XRCC3 CHCHD6 BABAM1 TMEM161A WDR48 COPS7B RBMX GPS1

Column: can-21-1843_supplementary_table_2_suppst2.xlsx-SE-geneName; can-21-1843_supplementary_table_2_suppst2.xlsx-SE-symbol; can-21-1843_supplementary_table_2_suppst2.xlsx-SE-ensembl_transcript
Caption: Click here for additional data file
Genes (80): TLK2 CDK2 FANCA ASCC2 CHCHD6 EHMT2 RCC1 COPS7B RAD51 EXO1 RPAIN MDM2 DCUN1D5 ATR SETD2 COPS8 COPS5 HRAS SMC1A CHEK2 RAD18 MTA1 UBE2E2 FANCC EXOG SLF1 NHEJ1 POLB RAD17 SMUG1 IRF7 MUTYH ATXN3 GPS1 APBB1 ZBTB38 RAD54B POLR2F USP3 UBR5 USP45 PIAS1 GTF2H1 TDP1 BCLAF1 PARK7 BTRC USP7 NR4A2 MLH1 POLG PPIE NBN UCHL5 EIF3H NABP1 ATRX MMS19 UIMC1 FMR1 METTL3 BRD4 REV3L HMGN1 CSNK1E IRF3 POLR2G DYRK1B KMT5B TAF1 SMARCA4 REV1 ASCC1 TRIM33 EZH2 FIGNL1 LIG1 FOXM1 EYA3 DCLRE1C
